Paper: PMC7307327
Gene lists read by software from the paper's tables and supplementary files (Rummagene). Names were converted to human gene symbols, whatever the organism studied; row order is not kept.

Column: NIHMS1540628-supplement-Source_Data_Figure_1.xlsx-Fig_1-Unnamed_42
Genes (6): GPT2 MTHFD2 PSAT1 SLC1A5 SLC7A5 VEGFA

Column: NIHMS1540628-supplement-Supplementary_Tables_1-3.xlsx-Supplementary_Table_1-SL_partners
Caption: Synthetic Lethal Interactions16 (ISLE) (Fig. 2a) predicted seven synthetic lethal (SL) partners of ASNS (**Supplementary Table 1**)  Supplementary Table 1 ASNS Synthetic Lethal PartnersSupplementary Table 2 Gene List- Predictors of Response to MAPK Signaling InhibitionSupplementary Table 3 qRT-PCR Primer List
Genes (7): BRAF JAK3 KDR MKNK1 PDGFRA PDGFRB PLK1

Column: NIHMS1540628-supplement-Source_Data_Figure_2.xlsx-Fig_2-Unnamed_6
Genes (6): BRAF JAK3 MKNK1 PDGFRA PDGFRB PLK1
